Paper: PMC5516853 (part 4 of 9)
Gene lists read by software from the paper's tables and supplementary files (Rummagene). Names were converted to human gene symbols, whatever the organism studied; row order is not kept.

Column: npjsba20161-s3.xls-Sheet1-Unnamed_11
Caption: The feature-selected genes that switch activity between groups at each transition are listed in **Supplementary Table S2**  Click here for additional data file
Genes (1863): A2M A4GNT AASS ABAT ABCA4 ABCC8 ABCG1 ABHD11 ABHD13 ABHD2 ABI2 ABI3 ACAP1 ACKR3 ACOXL ACSBG1 ACTA2 ACTB ACTG1 ACTG2 ACTL6B ACYP1 ADAM17 ADAM22 ADAM32 ADAMTS18 ADAMTS3 ADAMTS6 ADAMTS9 ADAMTSL2 ADCY8 ADD2 ADGRB3 ADGRG1 ADGRG6 ADGRL3 ADM ADPRH ADSS2 AFF2 AFF3 AFP AGPAT2 AHDC1 AHNAK AK4 AKR1A1 AKR7L ALDH1A1 ALDH1A2 ALDH1A3 ALDH3A2 ALDH4A1 ALDOA ALG1 ALPK2 AMD1 AMER2 AMHR2 AMOT AMPH AMY2A ANGPT2 ANGPTL4 ANK3 ANKRD1 ANKRD13D ANKRD36B ANKRD9 ANKS6 ANO9 ANTXR1 ANTXR2 ANXA2 ANXA2R ANXA3 AP1S1 AP1S3 AP3B2 APBB2 APLNR APLP1 APOA1 APOA2 APOB APOBEC2 APOBEC3B APOBEC3G APOBEC3H APOLD1 APOM APP ARC ARFGEF3 ARHGAP15 ARHGAP22 ARHGAP23 ARHGAP24 ARHGAP35 ARHGAP9 ARHGDIB ARHGEF1 ARHGEF17 ARHGEF5 ARID5B ARK2C ARL3 ARL4A ARL4C ARL4D ARL5A ARMC8 ARMCX4 ARMCX6 ARRB1 ARSL ART5 ARX ASB3 ASB5 ASCL1 ASIC1 ASPHD1 ASPSCR1 ASTN1 ATAD3B ATG4D ATOH8 ATP1A2 ATP1B3 ATP5MC1 ATP5ME ATP6V1B1 ATP6V1C2 ATP8B4 AZIN1 BAALC BACH2 BAD BAG2 BARHL1 BATF3 BBS9 BCAM BCHE BCL11A BCL2 BCL2L1 BCL2L12 BCL6 BCL7B BCO1 BCORL1 BCR BDKRB2 BDNF BEND4 BEX1 BHLHE22 BMAL1 BMF BMP2 BMP4 BMP5 BMP6 BMP7 BOC BRAF BRSK2 C1QL4 C5 C7 CABP7 CACNA1C CACNA1E CACNA1G CACNB4 CACNG7 CACYBP CADM1 CALB1 CALB2 CALCR CALD1 CAMK1G CAMK2B CAMK2D CAMK2N1 CAPG CAPN9 CARD11 CARMIL2 CASP9 CAV1 CAV2 CBFA2T3 CBLC CBR1 CBR3 CBX4 CBX8 CCDC134 CCDC191 CCDC81 CCDC82 CCDC88B CCDC92 CCL25 CCL26 CCNC CCNDBP1 CCNG2 CCNO CCNYL1 CCR7 CCT6A CCT7 CD164L2 CD24 CD2AP CD36 CD44 CD47 CD52 CD59 CD9 CDA CDC14A CDC14B CDC25A CDC42EP5 CDCP1 CDH1 CDH10 CDH11 CDH12 CDH13 CDH18 CDH23 CDH3 CDH5 CDH6 CDHR1 CDK11B CDK2 CDK3 CDK5RAP2 CDKN1A CDKN2B CDKN2D CDON CDX1 CDX2 CEACAM1 CECR2 CELF3 CEP112 CER1 CFAP74 CFLAR CHAC1 CHDH CHGA CHMP2A CHODL CHRD CHRM3 CHST13 CHST4 CHST8 CHST9 CITED2 CKM CKMT1A CLDN1 CLDN10 CLDN18 CLDN5 CLDN7 CLEC3A CLIC6 CLIP3 CLK3 CLSTN1 CLSTN2 CNIH3 CNMD CNN2 CNNM2 CNOT9 CNPY3 CNR1 CNTFR CNTN1 CNTN3 CNTN6 COBL COL11A1 COL13A1 COL1A1 COL21A1 COL22A1 COL23A1 COL27A1 COL28A1 COL2A1 COL3A1 COL4A6 COL5A1 COL5A2 COL6A2 COL6A3 COL9A2 COLEC12 COLGALT2 COLQ COMMD3 COQ6 CORO2A COX11 COXFA4L2 CPAMD8 CPE CPEB1 CPNE4 CPT1A CPXM2 CPZ CR2 CRABP2 CRACD CRB2 CRB3 CREB5 CRIP2 CRIP3 CRK CROT CRTAC1 CRTAP CRX CRYBB1 CSRNP3 CTAGE6 CTBP1 CTH CTNNA2 CTNNB1 CTSC CTSL CUEDC1 CUL4B CUTA CUZD1 CX3CL1 CXCL12 CXCL14 CXCR4 CXXC4 CYB5R2 CYP26A1 CYP26B1 CYP2C8 CYP2J2 CYP2S1 CYP46A1 DACH1 DACT3 DAPK1 DAZAP1 DAZL DBR1 DCDC1 DCLK1 DCLK2 DCN DCTN3 DCX DDB1 DDIT4 DDN DDR2 DDX19B DDX47 DDX6 DEF6 DENND2A DENND6B DEPDC7 DEPTOR DFFA DHRS12 DHRS4L2 DHX37 DHX9 DIAPH2 DIO2 DIO3 DISP3 DKK1 DKK4 DLG2 DLG3 DLGAP3 DLK1 DLK2 DLL1 DLL3 DLX1 DMBX1 DMD DMRTA2 DMTN DMXL2 DNAH1 DNAH2 DNAI7 DNAJB12 DNAJB14 DNAJC11 DNAJC15 DNAJC3 DNALI1 DNER DNHD1 DNMT3B DOCK10 DOCK5 DOK6 DONSON DOT1L DPAGT1 DPH2 DPP7 DPPA4 DPYSL4 DRC10 DRC2 DRD2 DRD4 DSEL DSG2 DTNA DTNBP1 DTWD2 DTX2 DUSP10 DUSP15 DUSP4 DUSP5 DVL1 DYNC1I1 DYNC2LI1 DYNLRB2 DYSF EAF2 EBF1 EBF3 ECD ECHDC2 EDIL3 EDNRA EDNRB EFCAB3 EFNB1 EFNB2 EFNB3 EGFLAM EGR2 EHMT1 EIF4E3 ELAVL1 ELAVL3 ELAVL4 ELFN2 ELL3 ELMO2 ELMOD1 ELOVL2 ELOVL7 EMB EMID1 EMILIN1 EMP1 EMX2 EN2 ENC1 ENG ENPP1 ENPP2 ENPP5 ENSA EOMES EPB41L4B EPCAM EPHA1 EPHA3 EPHA4 EPHB1 EPHB2 EPHB3 EPHX1 EPHX3 EPO EPS8 ERBB3 ERGIC1 ESPN ESRP1 ESRRG ETFB ETNK1 ETNPPL ETV4 EYA1 EYA2 EYA4 F10 F2 FABP6 FABP7 FAF1 FAHD2A FAM107A FAM120B FAM124B FAM135A FAM156A FAM24B FAM53B FAM81A FAM89A FANCD2 FANK1 FAR2 FARP2 FASTK FASTKD4 FBLIM1 FBLN2 FBN2 FBP1 FBRS FBXO7 FDX1 FEZ1 FEZF1 FEZF2 FGA FGB FGD4 FGD5 FGF17 FGF18 FGF2 FGF3 FGF9 FGFBP3 FHOD3 FIBCD1 FILIP1 FILIP1L FJX1 FLI1 FLRT3 FLVCR1 FLYWCH1 FMN2 FMOD FOLR1 FOSB FOSL1 FOXA1 FOXB2 FOXC1 FOXC2 FOXD1 FOXD3 FOXF1 FOXF2 FOXH1 FOXJ1 FOXN4 FOXO1 FOXP4 FREM1 FRMD3 FRMD4A FRMD5 FRZB FSHR FSIP1 FTCD FUT1 FUT2 FXN FXYD6 FYN FYTTD1 FZD1 FZD10 FZD3 FZR1 GAB2 GABPA GABRA1 GABRA5 GABRB3 GADD45G GAL GALNT6 GAP43 GAR1 GARIN1B GARNL3 GAS1 GAS2 GATA3 GATA4 GATA5 GATA6 GBX2 GCH1 GDF10 GDF3 GFM2 GGTLC1 GIGYF1 GIMAP2 GLB1L3 GLDN GLI3 GLIPR1L1 GLRB GLS2 GLT6D1 GLYATL2 GMFG GMPPA GNA12 GNAZ GNG11 GNG8 GNPTAB GOLGA7 GPA33 GPAT3 GPC3 GPM6A GPM6B GPR137C GPR160 GPR161 GPR162 GPR176 GPR37 GPR87 GPRASP1 GPRC5C GPRIN2 GRB2 GRB7 GREB1 GREB1L GREM1 GRHL2 GRIK1 GRIN2C GRIN3B GRM3 GRM4 GRP GRPR GSC GSTA4 GSTM1 GSTM3 GTF3C4 GUCY1A1 GYPB GYPE H1-3 H1-4 H1-5 H2AC11 H2AC12 H2AC8 H2BC14 H2BC15 H2BC17 H4C2 HAND1 HAPLN1 HAPLN3 HAS2 HAS3 HAVCR2 HBA1 HBE1 HCLS1 HDC HERC5 HERC6 HES3 HES4 HES5 HEY1 HFM1 HGFAC HGSNAT HHAT HHLA1 HHLA2 HIPK2 HLA-C HLA-DQA1 HLA-DRB4 HLA-F HM13 HMBS HMX2 HNF1B HNRNPA1 HNRNPA3 HNRNPM HOOK1 HOXA2 HOXA3 HOXA4 HOXA5 HOXA9 HOXB2 HOXB3 HOXB4 HOXB5 HOXB7 HOXB8 HOXB9 HOXC4 HOXC6 HOXC8 HOXD1 HOXD4 HPCAL4 HPD HPDL HPN HPSE HRK HS3ST1 HSD11B2 HSD17B11 HSD17B2 HSF1 HSPB8 HSPBP1 HSPD1 HTATIP2 HTR3A HTR7 HYCC1 HYDIN ICA1L ICAM3 ICOSLG ID4 IDO1 IDO2 IER3 IER5L IFI16 IFI6 IFIT2 IFITM1 IFT22 IFT81 IGDCC3 IGF2 IGFBP5 IGFBP6 IGFBP7 IGSF11 IGSF8 IL11RA IL12RB2 IL16 IL1A IL32 ING5 INMT INSIG1 INSM1 IP6K3 IPPK IQCK IQSEC2 IRF6 IRX3 IRX5 ISL1 ISLR ISLR2 ISY1 ITGA3 ITGA5 ITGA8 ITGA9 ITGAM ITGB5 ITM2A ITPR2 ITPRID2 ITSN1 JADE2 JAG1 JAK1 JAM2 JPH1 JUP KANK4 KAT2B KBTBD8 KCNB1 KCNC4 KCND2 KCNF1 KCNG1 KCNG3 KCNIP1 KCNIP3 KCNJ13 KCNJ2 KCNK1 KCNK13 KCNK4 KCNK6 KCNN2 KCNN3 KCNQ2 KCNS1 KCTD21 KCTD7 KCTD8 KDM1B KDM4C KDM5C KDR KHDRBS2 KHK KIAA0319L KIF19 KIRREL1 KLF12 KLF2 KLF4 KLF5 KLHDC8B KLHL14 KLHL29 KLHL7 KLKB1 KMT2C KRABD2 KRT17 KRT18 KRTCAP3 KYNU L1TD1 L3MBTL1 LACTB LAD1 LAMC2 LAMTOR5 LARGE2 LARP1B LAYN LCK LCP1 LDHD LEF1 LEFTY2 LEMD1 LGALS12 LGALS7 LGI1 LHFPL6 LHX1 LHX2 LHX5 LHX6 LIF LIN52 LINGO2 LIPG LIPT1 LIX1 LMLN LMO1 LMO2 LMX1A LOC728392 LOX LOXL1 LPAR3 LPL LRAT LRFN5 LRIG3 LRP1B LRP2 LRRC1 LRRC23 LRRC32 LRRC4C LRRC8E LRRCC1 LRRN3 LSM12 LSS LUM LY6G6D LY6H LYL1 LYPD1 LYPLA2 LYSMD2 LYST MAB21L2 MAEA MAF MAFB MAGED2 MAK MAL2 MAML1 MAN1A1 MANEA MANEAL MAP2 MAP3K20 MAP3K3 MAP3K5 MAP6 MAP7 MAPK10 MAPK15 MAPK4 MAPKAP1 MARK2 MARVELD2 MARVELD3 MAT2B MATCAP2 MATN2 MATN3 MBD5 MBNL2 MBNL3 MBOAT1 MBP MCCC2 MCL1 MCM7 MCOLN2 MCOLN3 MCRS1 MCTP1 MDFIC MDK MDN1 MECOM MECR MED22 MEIS1 MEIS2 MEIS3 MEOX1 MESP1 MEST MET MFAP2 MFAP3L MFNG MGAT4C MGST1 MIA2 MIA3 MICB MIIP MINAR1 MINK1 MITF MIXL1 MKX MMP14 MMP2 MMP24 MMP9 MMRN1 MNX1 MOBP MOCOS MORC4 MPP1 MPV17L MREG MRGPRF MRPL11 MRPL45 MRPS12 MRS2 MSMO1 MSRB3 MSX1 MSX2 MT1G MT1M MT1X MTARC2 MTCH2 MTCL1 MTHFSD MTMR12 MTMR3 MTSS1 MTTP MTX1 MUSTN1 MVB12B MXD1 MXD4 MXRA5 MXRA7 MYBBP1A MYBPC1 MYC MYL4 MYL9 MYO16 MYO19 MYO3B MYOF MYOM1 MYORG MYOZ3 MYT1 NAALAD2 NACA NACC1 NAMPT NANOS1 NANOS3 NAP1L2 NAV1 NAV3 NBPF9 NCALD NCAM1 NCAPH2 NCKAP5 NCOA6 NDP NDRG1 NDST4 NDUFAF7 NECAB1 NECAB2 NEDD1 NEDD9 NEFM NELL1 NEURL2 NEUROG2 NFATC3 NFATC4 NFE2L3 NFKBIB NFX1 NGFR NHLH1 NIBAN1 NID2 NIN NKD1 NKX3-1 NLGN3 NLGN4X NLN NLRP12 NLRP7 NME1 NME5 NMNAT1 NMRK2 NOC4L NOCT NODAL NOG NOL6 NOM1 NOMO3 NOX4 NPAS3 NPFFR2 NPM3 NPNT NPPA NR0B1 NR2F1 NR3C1 NR5A2 NRCAM NRP1 NRSN1 NRXN2 NRXN3 NTF3 NTN4 NTNG2 NTRK2 NUCLEOLIN NUDT10 NUTM1 NXF2 NXPH4 OAF OCA2 ODAD4 ODAM ODF2 OGDHL OGG1 OLA1 OLFM3 OLFML2B OLFML3 OLIG1 OLIG3 OPCML OPN3 OPRL1 OR52A1 OR5AP2 OR5H14 ORM2 OSBPL10 OSTF1 OTOF OTUD6A OTX1 OVGP1 OVOL2 PABIR3 PACSIN1 PADI3 PAGE5 PAK2 PAK3 PALLD PALM PALM2AKAP2 PAMR1 PAPLN PAPPA PARP10 PARP12 PARP14 PARP9 PATJ PATZ1 PAX3 PAX6 PAX8 PBX4 PBXIP1 PCDH1 PCDH10 PCDH17 PCDH19 PCDH7 PCDH8 PCDH9 PCDHAC2 PCDHB12 PCDHB2 PCDHB4 PCK2 PCP4 PDE1A PDE7A PDE8B PDF PDGFB PDGFC PDGFD PDGFRA PDGFRB PDLIM3 PDLIM5 PDYN PFKFB4 PGF PGGT1B PGM5 PHACTR3 PHC1 PHF19 PHF20L1 PHF7 PHKG1 PHLDA1 PHLDA2 PHLDB3 PICALM PIK3C2A PIK3CB PIK3R3 PIM2 PIM3 PINX1 PIP5K1B PITX1 PKNOX2 PLA2G12B PLA2G4C PLA2G7 PLAAT3 PLAAT4 PLAGL1 PLCB3 PLCE1 PLEKHA6 PLEKHA7 PLEKHB1 PLEKHB2 PLEKHF1 PLEKHG6 PLK2 PLK3 PLLP PLPP2 PLS1 PLS3 PLSCR4 PLTP PLVAP PLXNA2 PMAIP1 PMEPA1 PML PMP22 PNCK PNMA2 PNPLA7 POLN POLR1A POLR3G POMC POTEM POU3F1 POU3F2 POU4F1 POU5F1 POU5F1B PPEF1 PPFIA4 PPFIBP1 PPHLN1 PPIE PPIF PPIL6 PPL PPM1A PPM1L PPP1R14C PPP1R16B PPP1R1B PPP1R3B PPP1R3E PPP2R1B PPP2R2C PPP2R2D PPP2R3B PPP4R4 PPY PRDM1 PRDM14 PRDM5 PRIM2 PRIMPOL PRKAR1B PRKCB PRKCE PRKCG PRKCH PRMT8 PRNP PROS1 PRPF40A PRPF6 PRPS1L1 PRR13 PRR14 PRR3 PRRT2 PRRX1 PRRX2 PRSS2 PRSS3 PRSS8 PRTG PRUNE2 PSIP1 PSMB8 PSMC4 PSORS1C2 PTAFR PTCHD1 PTGER4 PTGR3 PTGS1 PTN PTPN6 PTPRJ PTPRM PTPRN PTPRN2 PTPRO PTPRT PTX3 PWWP3B PYCARD PYGO1 QSOX1 RAB13 RAB25 RAB32 RAB33A RAB36 RAB3D RAB6B RAB9B RABGAP1L RAC2 RAD51 RAD51B RAI1 RAPGEF4 RARB RARRES2 RASA2 RASAL2 RASGRP1 RASGRP3 RAX RB1 RBFOX1 RBM12 RBM20 RBM24 RBPJ RBPMS RCC1L RCHY1 RDH16 RELN REM2 RFC2 RFNG RFTN1 RFTN2 RFX2 RFX4 RGCC RGL1 RGPD4 RGS1 RGS13 RGS20 RGS4 RGS5 RGS7 RHOB RHOJ RHOXF1 RIF1 RIMBP2 RIN2 RIPPLY3 RIT2 RNASE1 RNASE4 RNF144B RNF175 RNF187 RNF39 RNF43 ROBO2 ROR2 RPL13 RPL29 RPL6 RPL8 RPS15 RPS6KA3 RPS6KA5 RPS6KB2 RRAS2 RRP1 RRP7A RSPH4A RSPO1 RSPO2 RSPO3 RSU1 RTEL1 RTN1 RTN4RL1 RTP1 RUSC2 RUVBL1 RYR1 RYR2 S100A3 SACK1E SALL1 SAMD11 SAMD3 SAMD4A SARM1 SBF2 SBNO1 SCARA3 SCG3 SCGB3A2 SCN11A SCN5A SCNN1A SCNN1D SCRG1 SCUBE1 SCUBE3 SDC2 SDCBP2 SDK2 SEC22C SEC23A SEC31B SEH1L SEMA3B SEMA3C SEMA3G SEMA5A SEMA5B SEMG1 SEPHS1 SERPINB9 SERPINE1 SERPINF1 SERPINI1 SETBP1 SETD3 SEZ6 SEZ6L SFN SH2D3A SH2D3C SH3GL2 SH3RF2 SHANK2 SHANK3 SHC1 SHISA2 SHMT1 SIGLEC6 SIX3 SIX6 SKIL SLC16A4 SLC17A6 SLC18A1 SLC19A3 SLC1A1 SLC1A3 SLC1A4 SLC22A2 SLC23A1 SLC25A21 SLC25A24 SLC29A4 SLC2A12 SLC30A2 SLC37A1 SLC38A5 SLC39A5 SLC39A8 SLC3A2 SLC43A1 SLC44A1 SLC46A1 SLC4A8 SLC5A3 SLC5A8 SLC60A2 SLC6A16 SLC6A6 SLC7A9 SLC8A3 SLC9A7 SLC9A9 SLCO2A1 SLCO4A1 SLCO4C1 SLFN13 SLIT1 SLIT2 SLIT3 SLITRK6 SLN SLTM SLX1B SMAD2 SMAD6 SMARCA2 SMARCD3 SMIM43 SMN1 SMOC2 SMPDL3B SMYD2 SNAI2 SNAP25 SNAP91 SNCB SNCG SNRPN SNX15 SOCS7 SORBS2 SORCS1 SORCS2 SORL1 SOS1 SOST SOX10 SOX17 SOX21 SOX7 SOX9 SP110 SP6 SPAG1 SPAG16 SPAG6 SPARCL1 SPATS2L SPDYE1 SPHK1 SPIB SPINK1 SPINK2 SPINT1 SPOCK1 SPOCK2 SPP1 SPR SPTBN1 SPTLC2 SRCAP SREK1IP1 SRGAP2 SRGAP3 SRP9 SRR SSBP2 SSR2 SST SSX5 ST3GAL1 ST6GALNAC2 ST8SIA1 ST8SIA2 ST8SIA3 ST8SIA4 STAMBPL1 STARD4 STAT3 STAT4 STEAP1 STEAP2 STIMATE STK17A STMN2 STMN4 STON1 SULF1 SUSD4 SVOPL SYCP2L SYNC SYNGR1 SYPL1 SYPL2 SYT1 SYT11 SYT15 SYT17 SYT4 SYTL2 TAF13 TAF1A TAF1L TAGLN TAGLN2 TAGLN3 TAP1 TAP2 TAS2R10 TAS2R45 TASP1 TBC1D17 TBC1D2 TBC1D23 TBX2 TBX22 TBX3 TC2N TCAP TCEA1 TCEA3 TCF21 TCF7 TCOF1 TCP1 TDO2 TECRL TEK TEKT2 TENT5A TENT5B TENT5C TERF1 TERT TES TEX15 TFAP2A TFAP2B TFCP2L1 TFPI TFPI2 TGFA TGFB1I1 TGIF1 TH THBS2 THBS3 THYN1 TIMP2 TIMP4 TINCR TIPE3 TJP2 TK2 TKTL1 TLE4 TM2D3 TM4SF1 TM4SF18 TMEFF2 TMEM100 TMEM106C TMEM119 TMEM121 TMEM125 TMEM132C TMEM154 TMEM169 TMEM255A TMEM31 TMEM37 TMEM63B TMEM67 TMEM88 TMLHE TMOD1 TMOD3 TMT1A TMTC2 TNFAIP2 TNFAIP3 TNFAIP6 TNFRSF11B TNFRSF13C TNFRSF14 TNFRSF19 TNIK TNMD TNNC2 TNRC6A TNRC6C TOP1MT TP53 TP53I3 TPBG TPD52 TPD52L1 TPM3 TPPP3 TPST2 TRAF3IP2 TRH TRIM22 TRIM37 TRIM47 TRIM6 TRO TRPM6 TSC22D1 TSGA10IP TSHZ1 TSHZ2 TSNAXIP1 TSPAN12 TSPOAP1 TTC21A TTC29 TTC3 TTLL3 TTLL6 TTYH1 TTYH2 TUBA4A TUBG1 TWIST1 TXNIP TXNRD2 TYR TYRP1 UBA7 UBE2L6 UBE2V1 UBL7 UBQLNL UBR3 UBXN7 UCP3 UGP2 UGT2B7 UGT8 ULBP1 UNC13A UNC5B UNC5CL UNC5D UNC79 UNC93B1 UNG UPF2 UPK1A USP22 USP32 USP44 USP48 USP53 UTF1 VAC14 VAPA VASH1 VASH2 VASP VAV3 VEGFA VEGFC VEGFD VGF VIPR1 VIPR2 VOPP1 VPS13A VPS37D VSNL1 VWF WASHC2A WASHC2C WDR1 WDR17 WDR31 WDR4 WDR43 WDR47 WDR72 WDR74 WDR97 WFIKKN1 WIPF1 WLS WNT1 WNT2B WNT3A WNT4 WNT5A WNT8A WNT8B WRNIP1 WSB1 WWTR1 XK YAF2 YPEL2 YTHDC1 YWHAB YY1AP1 ZAP70 ZBTB12 ZBTB16 ZBTB20 ZC3H12B ZC3H14 ZC3HAV1 ZDHHC22 ZEB2 ZFAND6 ZFHX3 ZFHX4 ZFP2 ZFP30 ZFR2 ZHX1 ZIC4 ZIC5 ZKSCAN7 ZMYND10 ZNF101 ZNF121 ZNF165 ZNF280A ZNF286A ZNF287 ZNF3 ZNF333 ZNF354B ZNF385D ZNF436 ZNF440 ZNF467 ZNF488 ZNF490 ZNF493 ZNF497 ZNF503 ZNF521 ZNF525 ZNF530 ZNF565 ZNF585B ZNF607 ZNF703 ZNF761 ZNRD2 ZSCAN10 ZSCAN2 ZWILCH ZWINT

Column: npjsba20161-s3.xls-Sheet1-Unnamed_13
Caption: The feature-selected genes that switch activity between groups at each transition are listed in **Supplementary Table S2**  Click here for additional data file
Genes (969): A4GNT ABCA4 ABHD13 ABHD2 ABLIM2 ABO ACAP1 ACBD5 ACKR1 ACOXL ACVR2A ADAM10 ADAM17 ADAMTS20 ADAMTS6 ADD2 ADGRG2 ADGRL3 ADM ADPRH AFAP1L2 AGPAT2 AHDC1 AHNAK AIFM1 AJAP1 ALDH1A1 ALDH3A2 ALPG AMER2 ANK3 ANKRD13B ANKRD36B ANO3 ANO9 ANOS1 ANXA1 AOX1 AP1S3 AP3B2 APC2 APLNR APLP1 APOF APOM ARHGAP22 ARHGAP24 ARHGAP9 ARHGDIB ARHGEF1 ARHGEF17 ARHGEF5 ARID4B ARL4A ARL4D ARMCX6 ARPC2 ARX ASB5 ASPHD1 ASPSCR1 ASTN1 ASTN2 ATOH8 ATP2C1 ATP5MC1 ATP5MC2 ATP5ME ATP6V1C1 ATP6V1C2 AZIN1 B4GALT6 BAALC BATF3 BBS12 BCHE BCL11A BCL2L1 BCL7B BCO1 BCR BEND4 BMP2 BMP7 BRAF BRSK2 BRWD1 BTBD1 BTN3A1 C1S C7 CABP7 CACNA1C CACNA1E CADM2 CALCR CALD1 CAMK1G CAMK2B CAMK2D CAPG CAPS CARMIL2 CASP6 CASP9 CBFA2T3 CBLC CBR3 CBX4 CCDC191 CCDC82 CCDC92 CCL25 CCNDBP1 CCR3 CD248 CD2AP CD52 CD59 CD82 CD9 CDA CDC14B CDC14C CDC42EP5 CDC42SE2 CDCP1 CDH1 CDH10 CDH12 CDH13 CDHR1 CDK5R2 CDK5RAP2 CDKN1A CDKN2B CDX1 CELF5 CER1 CFAP251 CFAP74 CHAC1 CHAC2 CHMP2A CHRD CHRM3 CHST8 CKAP5 CKMT1A CLASP2 CLDN1 CLDN7 CLEC3A CLK1 CLSTN1 CNNM2 CNR1 CNTN6 COG5 COL11A1 COL13A1 COL16A1 COL23A1 COL4A6 COL5A1 COLGALT2 COX11 COXFA4L2 CPE CPEB1 CPM CRACD CRB3 CRIP3 CROT CRTAC1 CRTAP CRX CRYBB1 CRYM CSGALNACT2 CSMD1 CTAGE6 CTBP1 CTSC CUL4B CUZD1 CX3CL1 CXCL12 CXCL14 CXCR4 CYP1B1 CYP26A1 CYP2S1 DACH1 DALRD3 DAPK1 DAZAP1 DAZL DBR1 DCDC1 DCLK2 DCT DDB1 DDN DDX31 DDX3X DDX6 DEF6 DEGS1 DEPDC7 DEPTOR DFFA DHODH DHRS4L2 DIO1 DKK1 DKK4 DLG3 DLGAP3 DLK2 DLL3 DLX3 DMD DMTN DNAJB12 DNAJC11 DNAJC12 DNAJC15 DNHD1 DOK6 DOP1B DOT1L DPAGT1 DPH2 DPP7 DPPA3 DPPA4 DRC10 DRC2 DRD3 DRD4 DSEL DSG2 DTX2 DUSP10 DUSP22 DYRK1A DYSF EBF3 ECE1 ECT2 EDN1 EFNB1 EFNB2 EGFLAM EGR2 EHMT1 EIF4E3 ELMO2 ELMOD1 ELOVL7 EMB EMILIN1 EMP1 ENG ENPP2 ENSA EPB41 EPB41L4B EPHA4 EPHB2 EPHX3 EPO EPS8 ERBB3 ERGIC1 ESPN ETFB ETNK1 ETV4 EXOG F2 F2RL1 FAM120B FAM135A FAM24B FAM53B FAM81A FAM89A FANCA FANCD2 FARP2 FBLIM1 FBLN2 FBN2 FBXO7 FDX1 FGD4 FGF17 FGF18 FGF2 FGF3 FHOD3 FIBCD1 FILIP1L FLT1 FLVCR1 FMO4 FNDC5 FOXB2 FOXC1 FOXD1 FOXH1 FOXO1 FOXP4 FSHR FSIP1 FTCD FUT2 FXN FYTTD1 FZR1 GABBR2 GABPA GALNT6 GAP43 GARIN1B GARNL3 GATA4 GATA6 GCH1 GDF15 GFM2 GGT1 GIGYF1 GJA4 GLT6D1 GNA12 GNG11 GOLGA7 GPA33 GPM6A GPM6B GPR160 GPR161 GPR37 GPRC5C GPRIN2 GREB1 GREM1 GRIK1 GRP GSTM3 H1-4 H1-5 H2AC8 H2BC11 H2BC15 H3C6 H4C2 HAPLN3 HAS2 HBE1 HERC5 HEY1 HFM1 HGFAC HGSNAT HHAT HIF1A HIPK2 HLA-DQA1 HLA-DRB3 HMX2 HNRNPM HOXB3 HOXB7 HOXC8 HOXD1 HOXD3 HOXD4 HPD HPDL HPS3 HS3ST1 HSD17B11 HSPBP1 HSPD1 HTATIP2 HTR2C HTR3A HYDIN ICA1L ICAM2 ICAM5 IDO2 IER3 IFIT2 IFNLR1 IFT81 IGFBP7 IGSF1 IL11RA IL17D IL23A ILF3 INCA1 ING4 INSM1 IP6K3 IQCN IQSEC2 ISLR ITGA5 ITGA9 ITGB1 ITPRID2 JADE2 JUP KANK4 KATNAL2 KBTBD8 KCMF1 KCNC4 KCNF1 KCNG1 KCNG3 KCNIP1 KCNJ2 KCNJ4 KCNK10 KCNK4 KCNK6 KCNS1 KCTD21 KCTD7 KDM1B KHDRBS2 KHK KIAA1328 KIF12 KIF23 KIRREL1 KLHDC1 KLHL14 KLHL29 KLHL4 KLHL7 KMT2C KMT5B KRABD2 KREMEN2 L1TD1 L3MBTL1 LACTB LAD1 LARGE2 LARP1B LCN15 LEFTY2 LHFPL6 LHX1 LHX5 LHX6 LIN52 LIN7C LINGO2 LIPG LIPT1 LOX LOXL1 LPAR3 LPL LRBA LRIG3 LRP1B LRRC23 LRRC40 LRRC8B LRRC8E LRRCC1 LRRN3 LUZP2 LYL1 LYPLA2 MAF MAGED2 MAGI2 MAK MAL2 MAMDC2 MAN1A1 MAN2A2 MANEA MANEAL MAP2K6 MAP7 MAPKAP1 MAPRE3 MATK MATN2 MATN3 MBNL3 MBP MCL1 MDFIC MED22 MED8 MEF2C MEGF10 MEIS3 MESP1 MIXL1 MKX MMP24 MOB3A MOBP MOCOS MOCS2 MORN1 MPP1 MPZL2 MRC2 MRPL11 MRPS12 MRS2 MSRB3 MT1X MTCH2 MTMR3 MTRF1L MTSS1 MUSTN1 MXD1 MXRA5 MXRA7 MYBBP1A MYC MYL7 MYO16 MYO19 MYO3B MYO6 MYOZ3 NACC1 NAE1 NAMPT NANOS1 NAV3 NCAM1 NCAPH2 NDRG1 NDUFAF7 NEDD1 NEDD9 NEURL2 NFATC3 NGFR NIBAN1 NKD1 NKX3-1 NKX3-2 NKX6-2 NLN NLRP7 NME1 NOL6 NPAS3 NPEPPS NPM3 NPPA NR0B1 NR3C1 NRG1 NRP1 NRSN1 NSD3 NSF NUCLEOLIN NUP98 NXF2 NXPH4 OAT ODF2 OGDHL OLA1 OLFML2B OPCML OPN3 OPRL1 OR52A1 ORC5 ORM2 OSTF1 OTUD6A OTUD6B OVOL2 P2RX5 P4HA1 PABIR3 PACS1 PADI3 PAK2 PALM2AKAP2 PARM1 PARP10 PARP12 PARP14 PARP9 PAX8 PCBP4 PCDH10 PCDH20 PCDH9 PCGF6 PCK2 PCP4 PDCD10 PDE8B PDGFB PDGFD PDGFRA PDGFRB PDLIM3 PDLIM5 PDPK1 PDYN PDZD2 PEDS1-UBE2V1 PEMT PHF19 PHLDB2 PIGO PIM2 PINX1 PIP5K1B PITX1 PLA2G12B PLAAT4 PLEKHA6 PLEKHG1 PLEKHG6 PLK2 PLLP PLPP1 PLSCR1 PLTP PLXNA2 PML POLR3G POMC POTEM POU5F1 POU5F1B PPFIBP1 PPHLN1 PPM1K PPP1R1B PPP2CB PPP2R1B PPP2R2D PPP2R3B PPT2 PPY PRDM1 PRIMPOL PRKAR1B PRKCB PRKCE PROS1 PRPF40A PRR3 PRSS1 PRSS2 PRSS23 PRSS3 PRTG PRUNE2 PSEN1 PSMB8 PSORS1C2 PTAFR PTCHD1 PTGFRN PTPN6 PTPRJ PTPRN2 PTPRO PTPRZ1 PTX3 PWWP3B PYCARD QKI RAB17 RAB25 RAB40A RAB9B RABGAP1L RAD51B RAI1 RAPGEF4 RARB RASA2 RASGRP3 RB1 RBM12 RBM24 RBMS1 RBPJ RCC1L RCHY1 RECQL RET RFNG RFTN1 RGPD4 RGS13 RGS20 RGS5 RHOB RHOF RHOU RHOXF1 RNASE1 RNF125 RNF175 RNF39 ROBO2 ROR2 RPL29 RPL6 RPL8 RPS15 RPS6KA3 RPS6KB2 RRP1 RRP7A RSPH4A RTEL1 RTN1 RTP1 RUSC2 S100A14 S100A6 SALL1 SAMD3 SCN5A SCUBE1 SEC23A SEC24D SERPINF1 SERPINI1 SETD3 SEZ6L SH2D3C SH3GL2 SH3RF2 SHANK2 SHC3 SHISA2 SLC16A4 SLC17A7 SLC1A4 SLC22A16 SLC22A2 SLC23A1 SLC25A24 SLC25A3 SLC2A14 SLC30A6 SLC37A1 SLC39A5 SLC39A6 SLC43A1 SLC4A7 SLC5A3 SLC5A8 SLC60A2 SLC6A6 SLC9A7 SLCO1A2 SLCO2A1 SLIT1 SLIT2 SMAD2 SMARCA2 SMOC2 SMPDL3B SMYD2 SNAI2 SNAP23 SNAPC1 SNX15 SNX5 SOCS2 SOCS7 SON SORCS1 SOST SOX17 SOX3 SP6 SPAG1 SPAG9 SPATA13 SPHK1 SPOCK2 SPON1 SPR SPRY4 SPTLC1 SRCAP SRGAP2 SRGAP3 SRP9 SRR SSR2 ST6GALNAC2 ST8SIA2 ST8SIA4 STAM2 STARD4 STAT1 STK32A STX2 SUCLA2 SUSD4 SVOPL SYNC SYT15 SYTL2 SYTL4 TAF13 TAF1A TAF1L TAS2R10 TAS2R45 TBC1D10C TBC1D17 TBC1D23 TBXT TC2N TCAP TCEA1 TCEAL7 TCF20 TCF21 TCF7 TCP1 TEKT2 TENT5B TENT5C TES TGFB1I1 TGFB3 TGIF1 TH TIAM2 TIMP2 TINCR TK2 TKTL1 TM2D3 TM4SF1 TMEM100 TMEM107 TMEM163 TMEM255A TMEM63B TMEM67 TMEM79 TMOD3 TMT1A TMTC2 TNFAIP3 TNFRSF11A TNFRSF11B TNRC6A TNRC6C TOP1MT TP53 TPM3 TPST2 TRAF3IP2 TRIM5 TRIM9 TRPM6 TSC22D1 TSGA10 TSHZ2 TSNAXIP1 TSPAN12 TTC21A TTC3 TTLL6 TTR TTYH1 TTYH2 TWIST1 TXNDC5 UBE2I UBE2L6 UBQLN3 UBXN7 UCP3 ULBP1 UNC13A UNC5CL UNC79 UNC93B1 UNG UPF2 UPK1A USF2 USP32 UTF1 VAC14 VEGFA VGLL3 VMO1 VOPP1 VPS13A VPS16 VSNL1 VWA5A WASHC2A WASHC2C WDR1 WDR17 WDR47 WDR97 WLS WNT2B WNT8A WSB1 XKR6 XRCC4 YAF2 YTHDC1 YWHAB ZBTB12 ZDHHC22 ZFP2 ZFP64 ZMYND10 ZNF121 ZNF182 ZNF25 ZNF280A ZNF287 ZNF333 ZNF346 ZNF354B ZNF385D ZNF490 ZNF493 ZNF530 ZNF565 ZNF566 ZNF567 ZNF584 ZNF585B ZNF597 ZNF607 ZNF611 ZNRD2 ZSCAN10 ZWILCH

Column: npjsba20161-s3.xls-Sheet1-Unnamed_25
Caption: The feature-selected genes that switch activity between groups at each transition are listed in **Supplementary Table S2**  Click here for additional data file
Genes (45): BCL6 CBFB CEBPB CEBPD EGR2 ELK1 ETS1 FLI1 FOS FOSB HOXA10 HOXA13 IRF8 JUN KLF10 KLF13 LMO2 MAFB MYB MYEF2 NFATC1 NFATC2 NFE2L1 NFYA NFYC PPARD PPARG PRDM1 RREB1 RUNX1 RXRB SMAD3 SMAD4 SNAI1 SNAI3 SP3 SPI1 SPIB STAT1 TCF3 TCFL5 TFPT TRIM28 UHRF1 VDR

Column: npjsba20161-s3.xls-Sheet1-Unnamed_26
Caption: The feature-selected genes that switch activity between groups at each transition are listed in **Supplementary Table S2**  Click here for additional data file
Genes (20): BCL6 CEBPB EGR2 FOS HOXA13 JUN KLF13 LMO2 MAFB MYB MYEF2 NFATC2 NFYA PPARG PRDM1 SMAD3 SNAI1 SNAI3 TCFL5 UHRF1

Column: npjsba20161-s3.xls-Sheet1-Unnamed_27
Caption: The feature-selected genes that switch activity between groups at each transition are listed in **Supplementary Table S2**  Click here for additional data file
Genes (23): BCL6 EGR2 ELK1 ETS1 FOS FOSB HOXA13 IRF8 JUN KLF10 KLF13 MAFB MYB MYEF2 NFATC1 NFYA PRDM1 RREB1 SMAD3 SNAI1 TCF3 TCFL5 VDR

Column: npjsba20161-s3.xls-Sheet1-Unnamed_28
Caption: The feature-selected genes that switch activity between groups at each transition are listed in **Supplementary Table S2**  Click here for additional data file
Genes (22): BCL6 CBFB CEBPB CEBPD EGR2 ELK1 ETS1 FLI1 FOS HOXA13 IRF8 JUN KLF13 MAFB MYEF2 PPARD PPARG PRDM1 SMAD3 SNAI1 SPIB TCFL5

Column: npjsba20161-s3.xls-Sheet1-Unnamed_29; npjsba20161-s3.xls-Sheet1-Unnamed_31
Caption: The feature-selected genes that switch activity between groups at each transition are listed in **Supplementary Table S2**  Click here for additional data file
Genes (23): BCL6 CBFB CEBPB CEBPD EGR2 FLI1 FOSB HOXA13 KLF10 MAFB MYB NFATC1 NFYA PPARD PPARG PRDM1 RREB1 SMAD3 SNAI1 SPIB TCF3 TCFL5 VDR

Column: npjsba20161-s3.xls-Sheet1-Unnamed_30
Caption: The feature-selected genes that switch activity between groups at each transition are listed in **Supplementary Table S2**  Click here for additional data file
Genes (21): BCL6 CEBPB ELK1 ETS1 FOS FOSB IRF8 JUN KLF10 LMO2 MYB NFATC1 NFATC2 PPARG PRDM1 RREB1 SMAD3 SNAI3 TCF3 UHRF1 VDR

Column: npjsba20161-s3.xls-Sheet1-Unnamed_32
Caption: The feature-selected genes that switch activity between groups at each transition are listed in **Supplementary Table S2**  Click here for additional data file
Genes (22): CBFB CEBPD EGR2 ELK1 ETS1 FLI1 FOS HOXA13 IRF8 JUN LMO2 MAFB MYB NFATC2 NFYA PPARD PPARG SNAI1 SNAI3 SPIB TCFL5 UHRF1
